Source: Rummagene, which extracts columns of genes from supplementary tables. Genes are given as human symbols even where the study used another organism, and not in the table's order.

Genes (15): ADCY9, BDNF, BPTF, FAIM2, FNBP4, FTO, KCNQ1, MAP3K12, NID2, SINHCAF, TCF12, TCF7L2, UNC79, VPS13C, ZFHX3
Column: je-34-051-s001.pdf-2-HIF1AN_PAX2

Genes (7): DMD, GIPR, GPR101, IL13RA1, TAF4, TNRC6B, ZNF133
Column: je-34-051-s001.pdf-3-PMAIP1_MC4R

Paper: PMC10751192
